Source: Rummagene, which extracts columns of genes from supplementary tables. Genes are given as human symbols even where the study used another organism, and not in the table's order.

Genes (6): DRD2, HTR1E, HTR2C, HTR4, HTR2A, CHRNA4
Column: 42003_2020_Article_1622.nxml--Genes_correlated_with_structural_functional_connectivity_decoupling_in_PD_compared_to_controls
Caption: differences in gene expression of dopaminergic, serotoninergic and cholinergic receptors (Fig. 5A and Table **3**)  Neurotransmitter receptor genes correlating with the change in structural–functional connectivity coupling in PDGene symbolCHRNA4DRD2HTR1EHTR2AHTR2CHTR4

Paper: PMC7815846
